Paper: PMC5206387
Source: Rummagene, which extracts columns of genes from supplementary tables. Genes are given as human symbols even where the study used another organism, and not in the table's order.

Column: Supplemental_Material.docx-0-Gene
Caption: Supplemental Material
Genes (19): BCLAF1, NRL, LAG3, SLC16A14, FARP1, BRD8, RAB36, CMKLR2, SLC5A12, CNTNAP2, LGI1, DIAPH3, ZAN, GXYLT1, BIVM-ERCC5, ZZEF1, ABHD4, ANXA4, PSMB10

Column: Supplemental_Material.docx-2-Gene
Caption: Supplemental Material
Genes (21): HNRNPA1, EEF1A1, MYL2, ACTA1, TNNT2, ALDOA, HHATL, TPM2, COX6A2, RPL41, ENO3, RPL17, RPS3A, EEF1B2, RPSA, RPL9, RPS26, RPL21, RPL12, RPS27A, MYH7
